Paper: PMC5949062
Gene lists read by software from the paper's tables and supplementary files (Rummagene). Names were converted to human gene symbols, whatever the organism studied; row order is not kept.

Column: peerj-06-4719-s006.xlsx-Sheet1-Unnamed_2
Caption: as the training set, we identified 106 differentially expressed genes between AD and SQCLC (**Table S4**)  106 Housekeeping Genes differentially expressed between lung adenocarcinoma and lung squamous cell carcinomas  Click here for additional data file
Genes (103): TUBB, HNRNPC, TPR, VDAC2, ARHGAP1, APLP2, RER1, ILK, NAP1L1, RPS15, PGAM1, GAPDH, XPO1, PSMD2, HSP90AB1, PRDX1, CLIC1, ARF4, POLR2L, NCSTN, FCGRT, SPTBN1, FKBP4, OAZ1, DVL3, CANX, LASP1, XBP1, CST3, PTDSS1, RBPMS, H2AZ1, ARF3, STMN1, ARAF, EZR, RPS28, SON, CLTC, SET, TXN, NEFL, FUS, HMGB1, CAPN2, ATP5F1B, RPL34, MAZ, DAZAP2, MDH1, RPL35, RPLP1, TMBIM6, TMED10, PSEN1, PSMD7, GSTP1, CD63, RPLP0, ANXA11, ATF4, YWHAQ, TAX1BP1, HYAL2, MPRIP, CD151, FUCA1, HSP90AA1, HLA-E, MARCKS, ANP32B, RPS7, SLC25A5, RFTN1, FBL, SERPINB6, PTP4A2, NONO, NCOR2, LGALS3, EIF4A3, YWHAZ, COPA, HSPB1, RPS27A, HNRNPK, NPC2, YBX1, PIM1, GSTO1, EEF2, COX8A, PDLIM1, CCT4, SLC6A8, UBE2C, HDAC1, PCBP2, PSMC1, CAST, DYNLL1, PAX6, ATP5MC3

Column: peerj-06-4719-s005.xlsx-Sheet1-Unnamed_2
Caption: family member A (RHOA), and FYN proto-oncogene, Src family tyrosine kinase (FYN) (Fig. 2A, **Table S3**)  Coefficient of Variation for 70 Housekeeping Genes differentially expressed across multiple lung cancer subtypes  Click here for additional data file
Genes (66): SPTBN1, IRAK1, NPM1, HNRNPA1, RFTN1, ERH, ARHGDIB, RHOA, WARS1, UBE2C, UBE2D3, SSB, PSMD2, NACA, B2M, CHI3L2, HLA-E, NCOR2, YWHAQ, YWHAZ, CD81, BUD31, GLUL, PEBP1, RPL38, NONO, FHL1, PGK1, HNRNPC, APLP2, DDB1, DUSP1, ILK, PABPC1, CAST, MPRIP, FCGRT, MSN, CD34, SLC6A8, HSP90AB1, SET, TMBIM6, PTP4A2, CST3, CCT4, SNRPD2, EIF4A3, CLU, STOM, FYN, H2AZ1, TMED10, CD74, HDAC1, HYAL2, VIM, PSMC1, PARP1, ANXA11, ANP32B, MARCKS, HSPD1, HSP90AA1, FLNA, TXN

Column: peerj-06-4719-s003.xlsx-Sheet1-Unnamed_2
Caption: genes: HuGene-FL (∼7000 unique sequences), HG-U95A (∼12,000 unique sequences), and HG-U133A (∼22,000 unique sequences) (**Table S1**)  374 Housekeeping Genes common to three standard Affymetrix microarrays  Click here for additional data file
Genes (360): RPL8, CTNNB1, RPL12, PSMD8, IRAK1, COPA, CAPZA1, HNRNPK, MORF4L2, CIRBP, CANX, PTDSS1, SF3B2, RPS10, HLA-DOA, RPL18A, SNRNP70, PTMA, TMED10, VPS72, NCSTN, ARPC2, MGST2, ATP5MC3, EEF1B2, ARAF, H2AZ1, RPL41, FNTA, RPS27, SET, CD34, RPS25, ABLIM1, RPS13, RPS6, RPS27A, HSP90AA1, RPS28, ATP5F1C, OAZ1, RAC1, DDT, HYAL2, ATIC, AGPAT1, SF1, HSPB1, GLUL, HNRNPL, RPA2, SLC25A3, CLU, GDI2, B2M, NFIB, RPL15, TPR, SEC61B, MAZ, CES2, BCAP31, PSD, PI4KA, TXNIP, RPL13, BCLAF1, PTPN6, FCGRT, RPL22, HSPA8, S100A10, HINT1, HNRNPA1, CSNK2B, RPS9, EIF1, UBE2D3, RPS15A, STOM, CAST, XBP1, RPL34, PSAP, RPL35, TXN, RER1, HLA-DQB1, LTA4H, COX7A2, STAT3, HLA-DPA1, PSEN1, CD81, JUNB, ACTG1, CCND2, CHKB, MYL6, COX6B1, HLA-E, HTRA1, PCBP2, COX10, GUSB, WARS1, HDGF, SSB, RPL17, CALM1, EIF4A1, AARS1, LGALS1, RPS16, BECN1, FUS, PLP2, AAMP, RACK1, RPS5, FMOD, MT2A, RPL9, ANXA11, ATP6V1F, PRDX1, DVL3, FAM193A, METAP2, TMBIM6, TPI1, GPX1, SOD1, MLF2, ARF3, EEF2, ATP5MC2, CD74, TAGLN2, NDUFV2, NPM1, GSTO1, RPS14, IQGAP1, H3-3A, RPSA, COX6C, CLIC1, BRD2, FLNA, SON, UBE2C, PPIA, YWHAQ, EEF1G, JUND, PRDX6, DDB1, HDAC1, RPL37, UBC, PIM1, CD63, ESD, RPS20, DSTN, DHPS, ITGB1, RPL23, CD164, ARHGAP1, UQCRH, RPL4, FYN, CFL1, BTG2, EIF4G2, HSPD1, NUCLEOLIN, C1QBP, ITPK1, APLP2, GPX4, MARCKS, USP11, ANXA2, BTF3, RPS7, RPS29, NONO, SERPINB6, ACTB, COMT, EZR, TMSB10, RPS21, SURF1, YWHAZ, DAZAP2, RPS4X, STMN1, EEF1D, RPL36AL, CETN2, H3-3B, NME2, DDX5, NACA, XPO1, COX6A1, YBX1, PSMC1, RPN2, SLC25A6, CTDSP2, SNRPN, RPL14, RPL10, LDHB, PARP1, COX7C, RPL32, CASC3, ZNF91, RPL38, ZFP36, CCNI, RPL13A, CALM2, RPS19, SELENOW, SSR2, POLR2L, FHL1, TCEA1, ENO1, CAPN2, ATP5MC1, CAPNS1, IFITM1, ISG20, RPL37A, PHB2, RPL18, PFDN5, RPL6, EIF3F, TRAF4, HNRNPC, ECHS1, GPS2, RPL26, RPL29, PABPC1, RPL27A, RPS3, HSP90AB1, PSMD7, DYNLL1, FTH1, TLE5, RPS12, RPL21, HBB, FKBP1A, FTL, RPLP1, RPS8, RPL7, DCTN2, NEDD8, AP3S1, HLA-A, RPL11, ATF4, ARF4, SLC6A8, TAX1BP1, RPL31, PSMB6, GSTP1, SRP14, TRIM28, NUMA1, CD3E, YWHAB, SQSTM1, RBMS1, PSMB3, PGAM1, PTP4A2, UQCRB, PDLIM1, FKBP4, ALDOA, RPS18, IGFBP7, RPL27, RPL19, RPL30, SCN1B, OS9, MLH1, CSTB, GNB1, RPS23, APEX1, H2AC18, PSMD2, PSMB4, RPLP0, VDAC2, RPL3, RPL36A, RPS2, SEPTIN2, NDRG1, PSMB5, RPL5, LDHA, ERH, MSN, RPL24, EIF3E, CD151, ATOX1, LASP1, ARF1, PSME1, RPL10A, TPT1, KARS1, LGALS3, ANP32B, RBPMS, NCOR2, RPL28, RPS17, EIF3C, RPLP2, RPS11, PAX6, NAP1L1, GNAS, CHI3L2, ILK, KAT6A, EIF4A2, CLTA, UBA1, RPS3A, NFKBIA, PSMB2, EEF1A1, FUCA1, UBB, HMGN2, PGK1, COX4I1, SNRPD2
